Gene lists read by software from the paper's tables and supplementary files (Rummagene). Names were converted to human gene symbols, whatever the organism studied; row order is not kept.

Genes (1924): TIMM13, SUN1, CCDC57, BCKDHB, P4HA1, PHAX, NCEH1, MRPL41, STYK1, TMEM87A, ZNF562, ZNF316, EPPK1, LSS, ATRN, DDX39B, UBE2Q1, DYNC2I1, ERGIC2, OXLD1, PIGP, ABHD11, TFAP2A, SLC25A40, H2AC25, BANP, DBI, LONP1, AR, PHKA1, WWTR1, RAB5A, KCNE4, LONP2, HOOK1, MACC1, C12orf75, IL1R1, CDK13, DDX19A, FAM131A, ACOX3, EHBP1, DVL3, TMEM150A, TMEM184A, EEIG1, DHX30, PEX13, HSDL2, SH3BP4, ZNF138, MBTPS1, FKBP14, UPF1, PGRMC2, UTP20, SETD5, THOC5, SEC61A1, SULT2B1, PTPRS, RNF39, RNF10, KLF9, C19orf73, TES, CRAT, AKR1B15, UGDH, GATA2, EPS8L1, SLC2A4RG, RBFOX2, IDH2, RB1CC1, TSC22D1, ESRP2, ECT2, ATP13A4, AUTS2, PDS5B, PDAP1, SPR, ZNF33A, SVIP, ZNF827, BCL2L13, ARHGAP10, SGSM2, ABRACL, NAMPT, PLCXD1, PIK3C2A, CLGN, PGBD2, ELF3, IRX2, BTBD2, STAU1, UGGT2, GNG12, ZNF395, RHOB, ARPC1A, UHMK1, TSPAN1, RAB3GAP2, SNRNP48, KRT18, NT5DC1, MAOA, SFN, BAIAP2L1, ZNHIT1, MAVS, TBCD, TMEM243, IMPACT, MECOM, MAFF, ARMCX3, SLC2A14, ZNF3, MAB21L4, PPFIBP1, CAPNS1, PDPK1, CFDP1, LRRFIP2, XPO1, PLEKHA6, ST6GALNAC1, RABEP2, DHCR24, COPB2, MFSD11, TPM1, BCL6, DAP, PRPF40A, WDFY2, MPDZ, BIRC6, NHERF2, BZW2, SYAP1, PIP5K1A, SEC31A, TMEM116, SORD, LDAF1, KTN1, ARFIP1, CASZ1, GSPT1, PIAS3, PI4K2B, ULK1, APOOL, SLC26A6, PRLR, ARHGAP5, MAML2, PTK6, COPB1, LPGAT1, MRTFB, NDUFB3, PSD3, APBB2, ANK1, ENOSF1, SLC9D1, P4HB, NUDCD3, KDM3A, SIL1, ZNF397, CTNNA1, DLG3, SCARB2, ZMYM5, GABRB3, USP9X, CERS6, ABHD14B, DHX29, TKT, TRIM4, PIK3C2B, NSUN7, RBM41, AKT1, KLHL13, MVD, MARVELD3, PIGX, CLMN, YY1, MEPCE, ZBTB42, FBXW2, TMED3, PCNT, PRKAA1, THSD4, NAPEPLD, GATAD1, ARHGAP40, ADH1C, BRINP3, SCAMP4, SLC12A9, LMTK3, CLDN8, PSMD12, PHF10, WASF3, FBXO21, NEIL1, AGPAT3, NPNT, QSER1, CEP170B, ZNF737, RAB12, ALOX15B, ENKD1, TNRC18, KCNS3, PLEKHS1, CUL2, ATP9A, TSLIG3A, SLC39A10, LRRC45, TGFBR3L, SLC35F6, NMRAL1, CNTNAP2, TMC4, MT-ND6, RHOU, HIPK2, SSBP2, F12, REPS1, FBXL16, ATF6, RAB3GAP1, RAD54L2, NR2F2, TEN1, AKR1C3, LRRC31, ANKMY2, KPNA4, NFIB, FAM120A, UBE2K, NQO1, SOWAHC, RIF1, COX6A1, NRCAM, ZDHHC3, SACK1F, WIZ, SEMA3E, TPRN, PDZD2, XPNPEP3, PPP2R3A, MS4A7, HNRNPAB, HOXA5, SMC6, KLHL24, FBXW8, MAGI3, STRN, ATF7, SLC1A1, SPIDR, CCNF, KLHDC4, SERHL2, TM9SF2, HUWE1, HSPH1, ITGB6, IWS1, LETM1, TSPAN8, SLC9A3, MMAB, PEX3, BLZF1, TADA2B, P4HA2, ZNF350, NBPF9, DBF4, MEAK7, TMEM41A, ANKRD26, BRAF, SPG11, ZNF736, ZNG1E, TMEM214, DDC, NKX3-1, SMAD5, GNAS, SMPDL3A, ZNF789, ZNF384, SLC9A7, DUOX1, TMEM131, CNOT12, MTARC1, DLG5, MIPOL1, MAP9, RARS1, PPP1R3D, ZFYVE16, LPIN3, ARHGEF5, ADAM15, MUC20, MUC1, TNPO2, ITGA2, SETD2, DCXR, PPP1R13L, BAG5, CCDC71L, NIPAL2, FAR2, COPG1, FBXO22, CCT6B, RAD1, TEX9, SYNE4, SDR16C5, EIF2A, BLVRB, ANAPC5, CLIP1, ZNF704, YTHDF1, LIFR, ACTR6, H2AJ, SLC26A3, TMEM63C, DCUN1D1, WDR59, ACSM1, DHX9, CEP63, NRN1, CAMSAP2, CREBBP, HERC3, GLTP, GALNT3, BKGD, TIA1, ABHD17C, TMEM61, SP5, INSR, ATL3, SLC67A1, FEM1B, PON3, RC3H1, TMEM91, NME6, PIK3CB, CCNO, TCERG1, GOLGA5, MGAT4B, CREBZF, ITPR3, DHX32, TET2, CUL4A, OSBP, CCNY, CDS1, SLC44A5, COBLL1, SETDB1, KMT2C, CD163L1, ATP6V1E2, ESYT2, SIPA1L3, NPLOC4, ANKRD9, TMEM18, SHROOM3, KLHL8, ZBTB7C, CCDC120, SEMA3C, H1-2, EBAG9, NSUN2, MYO1B, KCTD9, GOT1, RARB, NCOA2, KYNU, EGR1, ALCAM, GSTM2, PFKFB2, CAPN13, GALK2, CPAMD8, FHIP2B, GATC, HMGCR, AKR7A3, BCL9L, HYOU1, RNF115, PDCD6, AK4, PLAG1, PDZD8, ETNK2, RMND5B, MEIS2, ABCA5, FANCC, PTPN23, LPCAT3, LAMB2, ABCE1, MTMR9, SPTSSB, STAP2, NRIP1, MGST1, MAGI1, DNMT3B, SH2D4A, AGAP1, MT-ND4L, SLC7A8, TIGD5, PCMTD1, TCFL5, GCNT2, SWAP70, ABCB10, TMEM134, DNAJA3, PROSER1, ZNF654, DNMT3A, MAP7, TOLLIP, AFF3, LRPPRC, KIAA1191, PCYOX1, BTBD6, B4GALNT2, NHERF1, HID1, RAPGEF5, SPOPL, VSTM2L, URB1, IQCB1, BCCIP, ANK3, MPC2, FCN2, CMTM8, NFIC, ECI2, RPRD2, RAB27B, DHRS4L2, SLC30A6, OPLAH, COG6, ZNF217, LRP10, RASSF7, SEC24A, SERINC5, TLK1, ZNF248, SPIRE1, DHCR7, MPP7, EHF, CDK6, SCP2, HSD17B11, PRKAR2A, MTMR4, HECTD4, C8orf82, LPAR2, SULT1C3, PTPRM, FABP7, PHLDA2, ASL, HAPSTR1, MAFG, CHD1L, COG4, VKORC1L1, TMTC2, SNX4, CLPX, PHYHD1, DGAT1, SLC39A4, DCAF6, SOD3, KREMEN2, MTHFD2L, SYNGR1, CTTN, ZBTB16, ARFIP2, GLRX2, ZNF385B, TPR, EDEM3, SPRYD7, PDE12, PMEPA1, EPHB4, GCLC, SRFBP1, UGGT1, MAPK9, SMARCA4, PTER, SAV1, FAM162A, SPG21, RTN4, ARIH1, ANKIB1, TMEM135, CUX1, ACVR1C, KHSRP, COMT, HEMK2, YES1, GORASP1, UGT2B11, MAT2A, TMEM161A, ARHGAP12, ARHGEF38, WWC3, PRH1, TM4SF18, METTL2B, LTN1, TYW1, DCAF8, ZG16B, TRIP11, LANCL2, FRK, ATP2C2, ATP11B, TFAP2C, SUGP2, AP1S3, PDCD6IP, SIX4, IGSF8, SREBF2, F11R, ZNF652, SEMA4B, PRR15L, LARP4B, METTL25B, IPO7, PALS1, SLC39A9, GDE1, PPP3R1, LDLR, CLPTM1L, PANK3, CUX2, ZC3H14, IMMP1L, NAP1L4, ZNF689, AZGP1, TRIM36, VEGFC, EPN2, SNX13, DDX42, SMG7, ZNF770, ZDHHC5, ALPK3, PPARA, CLTC, ABCD1, ARHGEF28, PHKB, GRTP1, SLC35E1, OXER1, BOLA3, ACSBG1, FBXO25, EMP1, ICA1, DNASE1, SYCP1, HOOK3, HOXA3, PDIA5, BAZ1B, KLF3, TMEM254, ARHGEF12, CRADD, TXNRD2, DIS3L2, SPTBN2, EGFR, TMC5, ATP1A2, TBC1D14, KAZALD1, DICER1, RYR2, ZBTB41, WASL, HOXA6, SETD7, UBN2, TMPRSS2, MOGS, SNAI2, NFIA, AIFM1, HMGCS1, GAB1, ANKRD17, DDX59, PDLIM3, MAP3K1, RNF216, ABCC2, REV3L, INTS3, G6PD, ATXN2, CLDN12, CLU, GUSB, KLHL18, FBXO45, TCF7L2, HADH, ACBD5, FAM174B, SNX5, PREPL, CCDC47, MARVELD2, FASTK, SCNN1B, NIPAL1, WWC2, DARS1, HSD17B12, PUM2, NDFIP2, ENDOD1, PTPN11, USP42, GNE, PAK1IP1, RUNX1, DALRD3, SLC17A5, BIK, SCOC, MANSC1, SCYL3, ANO10, NGLY1, ALOX15, PSMD5, PKIB, RBAK, ADAM2, METTL25, DNAJC30, CEP128, IL13RA1, ADNP, PTPN12, DDX56, INTS6, SLC12A2, FDFT1, HGD, SMIM22, TSKU, CAB39L, HECTD1, ABHD14A-ACY1, CA2, CGN, ZNF91, PACSIN2, RAB3D, SAMD1, CES3, PPA2, MPHOSPH10, SEC16A, NELFCD, MVK, PIAS4, TCEAL4, SEC62, SLC25A33, POLR3E, MRPL35, ARFGEF1, FZD4, TRIM24, GNAL, KCNC3, CCZ1B, ME1, TMEM141, VPS36, ZBED4, ADCY6, PLEKHA8, HAAO, CTDSPL, PIAS2, CRCP, ACSL1, MROH1, NUDT11, RNF217, SPRED2, MRPS25, RNF141, ANGEL2, POP7, C1orf116, EIF3A, NSD1, PSKH1, GOLGA2, GPCPD1, CAMK2D, TBC1D4, IP6K2, NUDT4, DNAJC3, CREB3L4, TMEM245, DSC2, SLC43A1, FAM20B, NOP14, MLXIP, MIA3, OCLN, SERTAD2, ING2, APOD, MAP4, ZFTRAF1, MCCC1, MTIF2, CSNK2A2, IL17RC, FOXJ2, MOK, COG2, TRIM73, ZNF605, CLIC3, AFG3L2, RAB18, CLEC4C, CNOT1, USP40, APMAP, CRK, BET1, CUL4B, HILPDA, TTC3, THUMPD3, MYO6, ESCO1, ZNF302, SCYL1, SMC5, GRPEL1, CACFD1, TM7SF3, MRPL30, KNSTRN, CMTR2, NDUFB10, ZMYM3, CLCA2, TMEM208, SUMF2, HINT1, PDIA4, KLHDC10, PNMT, CLSTN1, DDI2, GAN, BDH1, AADAT, SPTLC1, HPGD, INTS10, NFATC3, NSDHL, FADS1, MAGT1, PRRT3, NOM1, ALDH3B2, CANX, ELMO3, KDELR2, MTG2, FTCDNL1, PPIC, ALDH6A1, HSD17B7, ZNRF2, GNMT, HIBADH, UBE2D4, NAV1, CLCN3, CDC50B, UBE2G2, UBTD2, LDLRAD3, EFR3A, ABCC1, CPVL, VLDLR, STX19, TAF5L, HPD, ATAD2, H2BC15, EML5, ERBB2, CPSF4, FMO5, SNTB2, LRIG3, GRHL1, PCDH7, CEP350, MCCC2, ENPP3, ERGIC1, CRB3, SIPA1L2, SLC25A4, HMGCS2, MTUS1, POLR1A, SACK1H, GALNT7, ARHGEF11, ZNF273, ZIC1, SMARCD2, FBN2, MAL2, TM9SF3, ZBTB7B, KRIT1, UBE2H, NAT10, ASH1L, GTPBP6, SGMS2, STT3A, CCDC6, HDAC8, TSC2, RNF144B, SLC38A1, PCDHGA5, SIMC1, PPP2R2D, SUCLG2, INPP5A, ATP13A5, RBBP6, UACA, LRP3, ACER1, GUCD1, ARFGEF2, SENP5, LAMC1, SLAIN2, C2CD2, SH3D19, NHSL3, WDR90, MYO1C, ATP8B1, TNIK, ITGA11, ZBTB11, TMEM41B, BRAT1, GPD1L, CORO2A, PFKL, ING5, KAT6B, WDR26, MROH6, EXPH5, RP9, WNT7B, TMEM167A, GOLGA4, PIGN, SHC1, MPP3, BOK, TMEM238, SPATA13, GPRC5C, PAPSS2, ZHX1, HOXA9, C1orf21, CDR2, CDC42BPA, SLC1A5, PACS2, PPP1R15B, CCDC15, WSB2, TC2N, WWOX, RANBP3L, MFSD8, ZFAND2A, RUFY3, NOSTRIN, ZMYND8, FIBCD1, PRRG4, TRAPPC2, RANBP2, ZNF512B, DOCK5, CASKIN2, TM9SF4, LDHD, FZD1, OPN3, DHRS2, ATP13A1, ACP6, ZNF24, LRIG1, CADPS2, AKAP6, DAAM1, H2AC11, SLMAP, ABHD5, DEMA1, STK38L, ZNF621, GOLGA3, PDLIM5, FADS2, GALNT18, DNAJA2, DDX49, SS18L1, KCND3, RHOBTB3, GAMT, ARHGAP35, SMIM14, CPNE8, IDE, MARK2, SCGB3A1, RRBP1, GPR160, NIT2, PCLO, NR2F1, SLC14A1, RNF114, PPFIA3, SLC25A18, CYP2R1, STARD10, TSPYL5, PPP1R12B, GHR, KIF21A, PTPN21, C9orf152, TMEM45B, SOX9, SCD, GALNT6, CAMSAP3, ROCK2, CLTB, SCUBE2, DSC3, SETD3, MSX2, ZNF667, MORC2, USP43, GSTM5, EPB41L4A, MRPS34, LIPH, ZNF77, PURB, STAM2, TUBB2A, HSPE1, ZNF121, PPP4R2, ACSL3, DEAF1, ZNF518B, KIAA1671, GATA6, PHF8, TRPT1, ISX, AKAP1, MIB1, ECHDC2, GJC3, MT-ND5, STEAP4, USP7, GTF3C3, PMM2, KCTD1, HOXA10, FYTTD1, TOX3, LARS1, LPAR3, DRC4, PLAAT2, MIMS2, EGLN3, TRIM27, RNF43, TSPAN13, IGFBP5, BNIP3L, HSPA4, LTBP4, AP1AR, CBR3, RIMKLB, ZFYVE19, PARP16, PRKAR2B, NDUFC1, GPI, TBC1D8B, KDM7A, SERINC2, ARSD, SPINK8, SLC25A13, IBA57, CHMP2B, DNM2, EEF2K, WLS, PLLP, UVSSA, AHCY, MPV17L, GSTT2B, DNAJC21, PTGR1, CXCL17, CYB561, CHCHD2, TRAPPC6A, PTCD1, PDLIM1, COA5, TMEM106B, UGT2B28, MYO5C, DYNC1LI2, SRGAP1, AFMID, HOXB7, GSK3B, IDH1, MSMB, CERS4, EPHX2, ELMOD2, RND1, TEX2, TNFRSF10B, DLG1, TSC22D2, FASN, DUOXA1, SIN3B, ZNF649, GATAD2B, C2orf76, PRRC2C, ELOVL7, PCDH1, CKAP5, NUDT9, KCNK1, S1PR3, MAP2K6, PPP1R13B, TUBGCP4, SLC25A23, DHX15, RPN1, SRD5A3, VPS41, USP33, RNF152, ATRAID, KDM4B, NCKAP1, ELOVL5, LRRC58, DHRS4, NSUN6, CENPB, CDC42BPG, HSPA2, SLC19A2, RGL2, CDC42EP4, B3GAT1, EBPL, YKT6, SRP19, DERA, PEX26, SERP1, KLHL36, CLPSL1, RNF24, USP28, IARS2, PRKCI, GOLGB1, CEBPD, TRIM16, MSMO1, BLVRA, ATG10, DMTF1, SLC22A5, TTLL12, PITRM1, BUD31, SMCO4, LYPD3, GTPBP10, CD46, FGGY, NOP16, DHODH, PDIA3, MBOAT2, UQCRQ, PAXBP1, PCF11, TOMM20, REEP5, SCAPER, GMCL1, KDM6A, INTS1, SETD9, RTN2, TRIM68, AKR1D1, NUDT15, NEDD4, ARHGEF37, NCKAP5, CLDN3, CHST9, ZNF518A, HOOK2, INHBB, MYO9A, TMCC3, HNRNPU, GNPNAT1, WDFY3, MAPK6, MGST2, IRX3, TJP1, ZNF117, CLOCK, CLINT1, GGCT, ZNF750, FERMT2, TMEM62, MYNN, GMPS, CASP6, EFS, ZNF577, COG7, STUB1, ZBTB21, LLGL2, UBE4A, SLC39A11, UCHL3, EPB41L5, REEP3, FOXK2, DNAJC15, WAC, OFD1, ACAA1, NDRG1, GPD2, TRMT10A, CSPG5, SREBF1, BRWD1, CHML, STAMBP, TSPAN15, LRG1, NKTR, ZNRF1, CPD, GATAD2A, NTN4, CYP2J2, NEDD4L, SAMD4B, TMC6, VDAC1, LMLN, TRPM4, NR2F6, JADE1, KIAA1217, KCNMA1, PYROXD1, PHKG1, TRAF7, PDXDC1, PYGB, CMTM4, TNFSF11, APEH, KCNMB2, TMT1A, SUOX, ZNF12, EPG5, PDS5A, PGC, DIPK2A, ZNF281, FKBP5, NVL, AQP3, SPTLC2, MT-ATP8, CNTN3, SPRY2, MYO10, CLDN15, UPF3A, ZDHHC20, SLC25A37, EBP, AKAP9, TLR7, HSPA12A, TUSC2, ABCA3, GAD1, COQ9, CTNND1, SLC4A1AP, NEBL, CTNNA2, CHCHD5, ZNF595, BRI3BP, UBA6, HERC2, YWHAG, EMC3, HERC4, RNF170, DENND1B, TRA2A, PTCD3, HOXC8, SASH1, NDST1, LAMA1, NAALADL2, ARHGAP21, BCR, PIK3R1, ABCC12, SLC35F5, EIF3B, SCAP, SEPTIN10, GPT2, MED21, ENTPD5, ITGA6, ATP7A, SLC30A5, AVEN, CSPP1, MRPS35, SC5D, VWA8, YTHDF3, CREB3L2, PBX1, GPS1, LIMCH1, COX18, AVL9, UBR5, ZMYM2, HFE, NAAA, POR, PILRB, RBM47, CDKL5, PABPN1, MST1R, GGT1, TAX1BP1, FAM110C, RANBP17, GULP1, HYPK, C1orf115, NXPH4, MYBPC1, TMEM87B, MTARC2, MORC4, FAM199X, POM121, GGCX, ZSCAN31, AUP1, UBA5, RBAK-RBAKDN, ETF1, POGZ, MAFK, MICALL2, MLYCD, HLCS, NANOG, PKP2, LCLAT1, ZSCAN21, ISOC1, CDH1, ARL1, PTPRZ1, SEC14L2, SHC2, USP47, SLC33A2, KIAA0232, ITPRID2, TICAM1, UAP1, PLCB1, TSPAN9, TMEM205, ZDHHC23, PTRH2, FBXL17, PDE7A, NMD3, SECISBP2L, B3GALNT2, EYS, ELAPOR1, SEZ6L2, ZNF37A, IDI1, ATF3, GIGYF1, APLP2, PAK4, H1-1, PDHX, ZRANB1, SGPP2, EMP2, PPP2CB, MPHOSPH6, STYX, TANC1, UBE3C, METAP1, COPS2, ANKRD30A, EFNA3, SRD5A1, BLOC1S4, COL9A3, DUSP16, SMURF1, NAA20, CAPN8, CYB5A, ERBB3, USP34, NUDT8, FLNB, AHCTF1, ENDOG, MRI1, B4GALT1, TBL1XR1, MAZ, HUS1, C2orf68, MME, RMND5A, FTCD, USP53, LMTK2, ADSS2, KIAA1549, ELAPOR2, IL20RA, NDUFS1, CIAO3, HSPD1, PEX11A, LIN7A, TMTC4, THRB, GK5, STX3, CSNK2A1, PPP1R3B, PPP1R35, TRIM56, HMGN5, PIGA, JMJD8, DDT, APOBEC2, MED13L, ARL4A, MUCL1, FAH, GNAI1, TRAPPC2L, PRRG2, SLC7A1, EIF2AK4, IRF2BP2, PCDHGA10, SDC4, IRX5, CAPN7, CTNNBIP1, ZKSCAN1, ALYREF, PIP, DIP2C, PCDHGA6, ARL5B, TTC36, EIF4G1, AP1G1, CNOT11, TEX264, RBM48, KIAA1958, ADD3, GNB2, MCFD2, BCAP29, DENND11, USP10, USP46, MFN1, HOXC11, CASD1, KRCC1, DNAJA4, BAG3, AMTN, ZBTB37, PTPN3, CCDC160, PTGR2, SRRM2, ABLIM1, MRPL32, IQCE, ASB4, RYK, TMEM120A, PRKCD, NEO1, MLEC, TBC1D24, HSPA9, BCAR1, SETD1B, LONRF1, ENAH, PGAP2, FOXA1, RNPEP, SH3PXD2B, POLR1B, MSH6, KCTD3, CCDC125, MAP4K3, PRKAB2, SLC35D4, MCEE, PCDHGA8, FAF2, SCYL2, PLEKHA5, RABGAP1, IPO5, DGKQ, ACAD8, TBC1D16, KNOP1, SLC37A1, ACSS3, SOS2, ZNF638, ALDH7A1, ZNF66, HOMER2, ARHGAP1, PHF6, SENP2, PARM1, BAZ2B, LMO7, CCDC149, MTMR12, GSE1, DYNC1H1, VPS26B, TTC21A, ZFPM1, CBX3, OVOL2, TRRAP, PHF14, HIP1R, EN2, SLC25A1, GJB1, LTBP3, RCOR3, PKP4, SLC27A5, GGPS1, TOB1, HOXA7, ZNF626, SOX13, GTF2I, ATOSA, STYXL1, EEF1A2, HOXC10, CYP51A1, PGRMC1, ZNF33B, DOP1B, TP53I11, BCAS1, SPDEF, EGLN1, PROM2, TMCO1, MAPK10, TJP3, ZCCHC14, TGFBRAP1, DGKH, OPA1, ITGA10, RETSAT, MEX3D, KDM5B, RBM6, IVD, MYOM2, RNF103, ANAPC1, KIF16B, NIPA1, ZNF514, ESRRG, CKAP4, SOX12, IGF1R, ZMPSTE24, TFF3, H2AZ2, GDF15, ESRRA, HSPB1, BZW1, DPYSL3, ERMP1, IFT88, EEA1, MFSD6, SEC23IP, ERC1, TAF7, SLC31A1, TFAP2B, PGAP6, COPS6, DNM1L, CDC42BPB, TMED4, G3BP2, AFTPH, MOGAT2, ETNK1, HACL2, CLUH, PDCD4, ITGAV, MTA3, SELENBP1, RGMB, CPT1A, MBD2, ARCN1, DSP, RDH13, DDB1, GABRE, EAF2, TEX261, PXMP4, LRRC26, MAGED1, CCDC85C, USP54, IQGAP2, VEGFA, PMS2, REEP6, ZNF57, ITPKC, GEN1, RIOK3, CBLC, HMGXB4, OSBPL2, IYD, ACSS2, MAML3, CDC34, TAF6, RYBP, KPNA1, ARHGAP32, H1-0, NAPG, GRHL2, PON2, CHCHD10, PCYT2, FAM168B, CECR2, XIAP, AKR1C2, PRADC1, ITFG1, UBL3, MED12L, UTP14C, PRRC1, PEX1, FIS1, SP3, EIF2B5, RHOV, UBFD1, WDR24, PPM1L, ZBED11, DUSP8, CLDN1, METRN, ATP1A4, GNA11, PLCH1, TBC1D9B, ZMAT1, DDRGK1, TOP2B, ACADM, RAB3B, IMMP2L, CHKA, ONECUT2, NDRG3, ZBTB35, EIF4H, DCBLD2, GOLPH3, PNLIPRP3, TXNDC16, NPC1, MATCAP2, SLC4A11, PCCB, TBC1D8, SCAMP1, SLC9A2, COL4A5, MAN2A1, MPZL1, UBN1, ZMYND11, SPATA2, COA1, CUL5, MIX23, TACC2, IRF2BPL, SPG7, TTC9, SLC50A1, SLK, LRRC8E, NTAN1, SAR1B, STAG3, PROSER2, LMAN1, NPTN, PDP2, MS4A15, PGLS, CDC42EP5, TM7SF2, URGCP, ZBTB44, SRF, VGLL4, ASCL2, BCL7A, TBC1D20, COMMD1, DUS1L, TRAPPC14, PUS10, SCPEP1, RREB1, XYLB, BRCC3, ABHD3, ZNF467, ANXA4, COXFA4L2, INSIG2, ZNF680, ATMIN, ZNF613, SERINC3, RAB11FIP1, ZDHHC9, CCDC122, TMPRSS11E, PARD3, CHP1, VIPR1, TMEM33, APC, MB, LARP1B, PEDS1, ECI1, SLC6A8, TMEM86A, FBXL18, ETFA, MTR, WWC1, PCCA, EIF4EBP2, PIK3C2G, OXSR1, EID2, C5orf24, PLCB4, MLLT1, ISOC2, AP4M1, ABCC11, RASEF, AACS, CBX2, CROT, ETAA1, HAT1, NCOA6, ALDH4A1, PSME4, MLPH, MEGF9, WNT5A, GSTZ1, ASPH, PALLD, NUP62CL, FBRSL1, WEE1, EIF2AK1, ST6GAL1, ALDH1A3, GLYR1, SYNJ2, GID8, AQR, RPRD1A, FAM222A, FSIP2, SEPHS2, TRPV6, GPATCH2, SUCLA2, RAB40C, TOR1AIP2, ZNF107, KMT2B, AP1S1
Column: ADVS-12-2406624-s002.xlsx-Table_S2-Unnamed_4

Genes (220): CITED4, B4GALT5, RNF141, ADAM9, MMUT, DSTN, CACYBP, MED28, UBE2E3, IRX3, SRD5A1, IDH2, ZNF623, HSP90AA1, SNX3, CEBPB, BAG4, THBS1, TBCC, SPP1, VPS72, ESRP1, TCF7L1, IPO7, EMP1, NOLC1, FOXC1, SERBP1, ENAH, RTL8A, GFPT1, TRIM2, RRN3, MYH9, MIMS2, NECTIN4, TFAP2A, MYO6, TIMCC, JPT1, ERRFI1, IFRD1, BRD4, RDH10, MYC, TBC1D24, GCLM, VKORC1L1, CRABP2, CCDC106, SHC4, FGFR1, KRT6B, STK38L, NCBP2AS2, F8A1, GSK3B, OSGIN2, KRT23, UAP1, IGFBP5, RGS2, ABRACL, AK2, PDCD11, LAPTM4B, SYPL1, PM20D2, MTHFD2, TP53BP2, CYCS, YWHAG, EFR3A, BPNT2, WWC1, PTPRF, FZD1, RRP36, VTCN1, NDC1, PNMA1, WDR77, CCN1, GNAI3, PEG10, TSPYL1, PANK3, HDGF, CRISPLD1, KCMF1, WDR3, NEBL, SOX9, AKIRIN1, PAICS, MARCKSL1, KIF1B, KPNA6, FNBP1L, MAPK1, PSMD13, FAHD1, CREB3L2, AARD, RAB10, NARS1, CCT4, MRPS10, PEA15, NFIC, H2BC21, CHMP4C, CDH1, PRDX6, DDIT3, RCAN1, SLC2A1, SEC63, SCD, STRAP, ACTN1, RTL8C, UBE2H, YWHAH, RRS1, VTA1, STMP1, SBDS, ATL3, CALML5, ROCK2, TMEM167A, ID4, YES1, SDC2, MT-ATP8, BCAS2, VCL, MEX3A, GLO1, MPZL1, RRAGA, NES, CTBP2, CCN2, MMP7, SMARCC1, CHMP2B, LDHB, RNF11, RND3, MYLK, C5orf24, SESTD1, GABRP, MAGEF1, SLC25A36, DSG2, PFN2, FZD8, YWHAQ, PCDHB2, COL4A2, XPO5, AZIN1, MCAM, HOOK3, SF3B5, SFRP1, LARP4B, PCNA, SND1, SUMO3, GAN, CNN2, PAPSS1, AFDN, HNRNPM, LDOC1, BACE2, NCKAP1, MTCH2, TACSTD2, SAMD4B, CRABP1, KLHDC10, KIF5B, TPD52, COL4A1, TSPYL5, DSC3, TPD52L1, ID2, RAB18, VPS35, AHCYL1, PRDX3, DCAF13, BTF3L4, ARMC1, PPP1R9A, HIGD1A, MRPS35, SDHC, MSL1, PPP4R2, CKS2, SEPTIN11, HNRNPA0, IRX5, JUN, BNIP3, F8A3, GID8, TFAP2C, ARID1B, RSU1, CHMP1B, UBR5, DCTN5
Column: ADVS-12-2406624-s002.xlsx-Table_S2-Unnamed_6

Genes (753): SDSL, PITRM1, CES1, COMMD4, GPRC5C, PSMD12, CA9, ZDHHC4, SUCNR1, HGD, TMCO1, ATP1B1, PHKB, GTF3C6, SERPINF2, LATS2, RIDA, TACC2, STAU1, PSMD14, SYT12, ZFR, PDGFA, TRIB3, GAREM1, FGB, RAB3GAP2, ALDH3B1, NNMT, KIFC3, COQ9, CTHRC1, BCAR3, LMNA, DPCD, WDR12, RHOU, ADI1, SMYD2, ZFHX3, BAZ1B, SCIN, UBAP2, UGT2B15, ATP2B4, TRMT5, NUP133, C1orf35, MAP1LC3A, ACBD3, GPATCH2, UTP25, TCIM, GLIS3, ARHGAP29, DNAJC22, DEFB1, ZNF146, GOLT1A, RAB20, DNAJC12, HSP90B1, MTIF2, DDRGK1, WDR72, DLD, ETNK1, AHNAK2, AGTRAP, FBXO2, RRP15, TNFRSF1A, MARCHF7, ACAA2, SNAP25, SHC1, VRK2, DPM1, COG4, CCN1, ARL4A, VAT1, PPP2R5A, HSF4, LPGAT1, LETM2, DNASE1L1, NUB1, DSP, C1S, HACL2, IFT22, STXBP3, DNM1L, CNIH4, PKN2, C4BPA, DARS1, TRIM47, AIMP2, HUWE1, ISYNA1, CKAP4, TMEM91, SCCPDH, BORCS5, EXTL2, DESI2, UGDH, ASS1, COQ4, METTL13, SDCCAG8, HSD17B7, CXCL2, ARMCX5, PLIN3, AARS1, PSME3IP1, ATP6V0A1, CDKN2B, CHST9, APOC1, PSMC6, XRN2, ZBTB38, COPA, RFK, FGG, LRIF1, MACROD2, C5, GRB10, AGT, ACO1, GTPBP4, PDIA3, MYO1E, DHX9, AADAC, FSAF1, PCSK1N, EFNA1, EPRS1, CFI, ARF1, CDH2, RAD23B, TRIM37, CYP2C18, ATF3, DNAJB2, PTGFR, SH3PXD2A, GPATCH4, XIAP, ANO10, WFDC2, LAGE3, CREB3L4, SLC39A1, EXOC5, PIR, GAL3ST1, IMMP2L, COPB2, BLZF1, KYNU, UGT2A3, TULP3, FGA, AKR1C3, TNS3, POLDIP2, PNPLA8, LEAP2, FLII, SSBP1, SEC31A, ATP5F1C, CDK10, WDR91, SERPINA6, ENAH, TFAP2A, CLDN1, H2BC5, TBC1D8B, CCDC47, USP37, PIGT, TPD52L1, GDF15, GALK2, SEZ6L2, SREBF1, SAMD4A, CCDC74A, LBR, CDC73, IGFBP1, SF3B1, PSMC2, PAIP1, CAMSAP2, MON1B, SLPI, ODR4, FADS1, SHMT2, TLCD2, ONECUT1, COL9A2, NDUFS1, TICAM1, RBM12B, RMDN1, TAX1BP3, ORM1, PCLO, PUF60, DYNC2I1, PBDC1, ELF3, FUNDC1, TMEM45A, ANXA5, USP10, NR5A2, IGFBP3, TM4SF5, PLD1, OBSCN, NUPR1, PDIA6, SPECC1, FER, ZNF608, USP40, UTP20, APOH, CDC42EP4, MRPS26, ERAL1, MAGEF1, ZNF638, MRPL40, CFD, GJB1, ADAMTS9, HYAL1, GSN, RIOX2, CLRN3, DST, H1-2, CDK4, ANG, DUSP3, LYPLAL1, BROX, ACTR3C, KCTD3, MBTPS2, PSMB6, RO60, PIGC, SMC3, FNDC3B, TPST1, NUDT5, ABCA5, H2AC25, ARHGEF12, UBXN4, PSMD4, BNIP3L, OPTN, SEC63, NOLC1, TRAP1, JMJD4, IARS2, DAPK1, H2AC6, YOD1, ATIC, ADRM1, NRP2, PCMT1, ZNF518A, MGST1, WDR3, DIAPH2, MTX1, ABCF2, KIFAP3, WDR13, TFB2M, PBX3, MYC, MRPL24, DRC8, HSPA9, PLD3, UGT2B4, PAK4, TMED5, EPN2, COA6, LAMTOR5, TIMMDC1, SBDS, THSD7A, KANSL1L, MSRB2, CAMKK2, CPM, HUS1, TMED1, UGGT2, HDAC8, SUCLA2, SLC35A2, PATJ, CCL28, EMC2, FGL1, CP, UFL1, NOL3, GLMP, ROCK2, TSC22D1, MRPL13, HNRNPH2, FUNDC2, SLC16A3, PROX1, VTCN1, TMEM9, NEDD9, TSNAX, COX20, MOK, BHLHE40, GBE1, IMPA1, CISD1, TBL2, POGK, HSPA5, CDC123, SRGAP1, DCTN2, NTPCR, APOE, PEMT, DDX3Y, MRPS2, KIAA1217, PLOD2, QPRT, MORN2, KIF3B, NRIP1, RIPK2, DNTTIP1, POLR1F, PECR, ANXA9, EVI5, ACBD6, CLU, BMP2, FNBP1L, MRPS14, GRB14, PARP1, PIK3C2G, ARHGEF5, TFPI, CEP170, INTS3, PON3, ORM2, HTATSF1, SLC39A6, AHCTF1, DCAF13, PTGR1, ATF6, RTL8C, BLVRB, OBSL1, HSPA4L, PTGDS, EXOC4, RHPN2, TOR1AIP2, SLC50A1, TXNRD2, LARP4, PARD3, DIDO1, GC, FAM114A1, RB1CC1, C1GALT1C1, GRB7, MAP4, IMMT, DCPS, GLRX2, SCAMP3, SMARCA4, AGL, PITPNB, GSPT2, PDPR, GNPAT, KIF16B, NAMPT, C2, PSMC4, TMEM205, TRIQK, SYNJ2, FKBP3, NSFL1C, MBTPS1, PTRH2, C8orf76, CCT7, PHLDB2, CMAS, C1orf198, SVIL, BCHE, ITIH5, SELENBP1, TLCD4, TOM1, AKR1C1, MORF4L2, HACD3, HSPD1, NSMCE2, LGALS3BP, TMEM176A, PGM3, WDR43, SNAPIN, RBM42, TUBB6, CFH, PHTF1, CIAPIN1, LRRC61, METTL27, EGLN3, GPAA1, WWTR1, RBM41, CDC16, PRDX4, PIP5K1A, LIPC, PPP1R16A, ROBO1, SCRN1, PEPD, MPLKIP, RGS17, LBP, HKDC1, ARL5B, TTC39A, COXFA4L2, EIF1AY, RARRES2, TASOR2, SAMD4B, BCL10, FLVCR1, TMEM11, AP1G1, ITGAV, PSMD7, DCDC2, PDIA5, HDAC9, ORAI3, NAE1, BCAP29, TXNRD1, SUMF2, NIT2, MOSPD1, DDX56, GPI, SLFN13, PPP1R15B, DUSP12, GBA1, CSPP1, TRIM16, NAXE, C3, MRPS28, B9D1, SOD2, GORASP2, ARL1, FDPS, HSD3B7, ANKLE2, MAGED1, LRG1, OS9, SMG5, BCO2, FGD4, CLIP4, DHRS7B, ATP6V1C1, PI3, CACFD1, TMCC1, PDZD8, NME7, IFT88, TFG, YIPF3, ANGPTL4, KISS1, PLPP2, PLEKHA5, CHML, HPN, LMAN2L, HNRNPU, PLSCR1, ITIH2, MTARC2, RARS1, YME1L1, PRMT5, EPHX1, KIF5B, EXT1, FBXO17, NEDD4L, RAB10, EIF2S1, TMEM60, P4HA2, HLTF, ATP5PB, CXCL8, TRIB1, C1R, CD46, ESF1, ACBD5, HMG20B, PIGP, PCDHGA10, GOLGB1, EFNA4, FH, DNAH14, GSTCD, TANC2, PSMD3, RENBP, DYNC2LI1, RASEF, POLR1G, MTUS1, TP53BP2, A1CF, PRPF6, SNX5, MKKS, GSS, COG2, ANP32A, GPX2, EIF2AK1, CEBPG, CCL20, KIF21A, KIN, PTTG1IP, RHOQ, RRBP1, PTHLH, AMBP, NUDCD1, TVP23B, TENT5A, ZBTB41, FGFR4, SLX4IP, CYP1B1, MLKL, MRPL44, BOLA1, TBCB, RAB13, NDUFAF6, SEMA3E, PSMD8, PLA2G12A, CPNE3, TMEM67, DIP2C, TIPARP, SMKR1, OPN3, SLC44A3, HEATR1, KLF10, SPHK1, NIP7, RPN2, MAP3K2, CREB3L3, FLRT3, H2BC21, TCEA3, FGD6, MAGIX, TCTN1, VPS4A, NDUFS2, PARD3B, KMT5B, GMNN, PCCB, MAGOHB, UQCRFS1, CDH19, RRAD, EIF2AK2, VIRMA, MKLN1, DMKN, TGFB2, SLC39A14, CHRDL2, MAP4K5, GRAMD1A, ELL2, PHYH, CAND1, KIAA0232, WDR18, GMPPA, CDK5, PURB, PGRMC1, PLOD1, GGPS1, NGEF, SMYD3, TFR2, PKHD1, DYNC1LI2, VAPB, CA2, UTP14A, NDRG1, KLF4, SESTD1, GORAB, SLC37A4, MIA3, MT-ND6, MNT, ALDH3A2, PROC, PSMD1, TMEM147, ANXA13, ANGEL2, MMP7, TMEM176B, CTTNBP2NL, RASAL2, ASCC3, MT-ND4L, RPP38, CCDC198, CEP44, RNF121, PLS3, AGMO, ACOT13, HM13, UBAP2L, ERICH5, CDK18, EMC6, UBR4, UGT2B7, CLCC1, DTD1, PAEP, MAOB, ITFG1, MFAP1, PSENEN, EBAG9, GCLM, COPB1, MPZL1, BACE2, MAN1A2, NAA20, CLTA, THSD4, STXBP6, LARP6, DOCK4, SLC17A9, RPGRIP1L, CNKSR3, CXCL5, ENTREP3, PSMA5, PRDX6, TMPRSS3, FUCA2, ITPA, CREB3, H4C8, SPON2, SMAD5, AIFM1, MAFK, LGALS4, ALG14, CXCL1, ZNF326, SERPINE1, HS2ST1, LAMP2, SUPT16H, PES1, CAVIN3, CPB2
Column: ADVS-12-2406624-s002.xlsx-Table_S2-Unnamed_7

Genes (890): ITGA2, GGH, TNFRSF11B, FLNB, RBPMS, CDX1, EMP1, PID1, CYP4F12, TMPRSS2, COBL, RIDA, CACFD1, VSIG10, KCNK5, FHL2, RAB4A, TMEM54, UACA, PRLR, ERBB3, AK4, MINK1, PRXL2B, ABCD3, CRB3, COMTD1, PTGFRN, IQCK, MFSD2A, CTNNA1, AIMP2, TUFT1, SPTBN1, ERRFI1, SACK1E, MET, PER2, GPA33, TGFBI, DNAJA4, MORN2, GJB2, MAGEF1, EXT1, BAIAP2L2, SEMA4B, S100A16, CYP51A1, NAPRT, MRPL2, MAP1LC3A, SLC52A3, HSD11B2, TMEM265, SHROOM3, MUC13, CRLS1, TTC39A, PRELID2, CDC42EP2, BIK, SH3BGRL2, NXPE1, FOSL1, DAG1, NECTIN2, CXCL2, AGR3, SCD, CCNO, CETN2, PADI2, DTX4, SCCPDH, H2BC21, OSR2, ANKRD37, ARFGEF2, SLC37A1, HGD, ZNF593, SLC26A6, ADGRA3, DDAH1, IGFBP4, KRT20, BAIAP2, TMEM164, GJB3, CFDP1, TCF7L2, NR4A1, FAM171A1, EPS8L3, DSG2, BMP2, EFNB2, SH3BP4, ARFGEF3, ZDHHC9, LRATD2, AGAP1, DHX32, TSPAN13, SLC39A14, PPP1R14D, SNX7, SNX8, CRYL1, TRAF4, GGCT, ARHGEF16, FOXP4, HOXA10, TSPAN15, ATP8B1, SLC40A1, ANXA13, SEZ6L2, PGRMC1, F11R, PLS3, SMAD1, FKBP9, SLC44A4, BAIAP2L1, H2AJ, BCAS1, SEPTIN10, JUN, HEBP1, ARL4A, GPR35, TJP3, POP7, TNFRSF10B, PTGR1, SDC1, CTDSPL, PARD6B, LNX1, LPIN3, BCL2L15, CISD3, AVPI1, H1-0, KLC4, DAB2IP, STEAP1, ABCB6, PLAUR, PIP5K1B, GLUL, PLA2G10, KLF3, UCK2, KCTD14, RAB20, TPCN1, PAFAH1B3, CES2, LTBR, LGALS9, TINAGL1, NR2F6, RND3, PTK6, FAT1, PPP1R1B, VILL, BCAR1, HOOK1, WARS1, MYO1A, ACY1, CAMSAP2, ITGA3, FA2H, TNFRSF11A, FIBCD1, PTOV1, GABRE, SPDEF, GUCY2C, BCAR3, ASB13, CKMT1A, NHERF2, MARVELD3, SELENBP1, CBLC, MTIF2, EDN1, TP53I11, SMPDL3B, THRA, TPD52, CXCL3, CFB, TNFRSF21, ACTR3C, A1CF, IMMP2L, RPP40, AOC1, SLC25A24, SCNN1A, MARVELD2, MVK, AP1M2, CHMP4C, PLXNA2, CCDC51, CLDN23, FH, KRTCAP3, AREG, CLDN1, CLDN4, TMC7, PDK4, DKC1, TMC4, FUT6, TSPAN12, IL20RA, OVOL1, EGR3, ITGB6, CRYBG3, GIPC2, EPHA2, HMBS, ANXA3, RUSC1, GSTA1, SLC25A1, TLE1, VCL, CDC50B, MAST2, FAM114A1, FARP2, ATP9A, PCK1, MYO5B, SIAE, ACSS2, PTPRF, CYB561, CA9, DOK4, EFNA1, TMEM144, PARVA, ZNF823, NIPAL1, ZDHHC3, FUT2, TMEM51, TCEAL1, PDLIM5, CDC42EP1, ADAM15, ADAP1, MLEC, IFT172, DSTN, METTL1, MISP, ERBB2, CKS1B, GOLT1A, SLC22A23, TSC22D1, GATA6, SLC39A5, ARHGAP32, BBC3, DUS1L, HMGA1, LAMC1, GRB7, RHOB, CEACAM1, SPATS2L, CDC42EP4, GAB1, DCTPP1, TNFRSF12A, CYP2J2, DYRK2, CLTB, TUBB2A, ARPC1A, TMEM177, NCEH1, JAG1, APBB2, PRMT5, RAB25, NT5C, INPP1, AP1S1, RHPN2, FASTKD4, UGDH, GOLM1, ZNHIT2, BLVRB, KDELR1, KALRN, TINAG, PLSCR1, GJB1, EFNB1, B3GNT3, SQLE, YWHAG, SLC67A1, NET1, CNKSR1, SCARB1, RAB40B, HPDL, KRT19, SLC22A5, NHSL3, ANO9, TBX3, PLK2, SSH3, PLXNB2, SLC27A4, ST6GALNAC1, RBM47, ABITRAM, GPHN, TMEM97, ATAT1, MGAM2, MPZL1, PNPLA2, RAPGEFL1, PCK2, NPNT, SLC52A2, GGT6, ISOC2, GALNT4, TNK1, TSPAN6, HK2, PMM2, DLG3, F3, RDH10, TMEM238L, EPAS1, ECE2, RNPEP, AP1AR, LAMA3, AGPAT2, DPCD, RCN1, GLCE, ARHGAP5, IFRD2, ST14, MANSC1, SYT13, PAK1, GMNN, BZW2, RASSF7, LEKR1, NHSL1, CDKN2B, EXPH5, TNFRSF10D, SLC12A7, EMP2, TM4SF5, MANBAL, ALAS1, SMPD2, WFS1, SACK1B, HSBP1L1, ARL14, GCNT3, RAB17, SGK2, HNF1B, CETN3, SLC25A4, LSR, FZD6, TSPAN3, ROCK2, CDCP1, RIPK4, ZNF326, CDHR5, MT1H, MATN2, HDGF, FOXA3, TCEA3, KCNK1, FHIP1A, H2AC25, WLS, PPIC, GDF15, INSR, CLCN3, IER3, DUSP6, MAOA, LRATD1, SOX9, PCBD1, CMBL, STX3, TOP1MT, HBEGF, CREB3L1, ATF3, DALRD3, PLPP3, PMEPA1, TJP1, LRIG3, FAM3D, SLC33A2, GRTP1, TAX1BP3, ZG16B, CD9, SEMA3B, AKAP1, CACNA1D, LPCAT4, SLC25A25, PON2, TRIB1, CBX4, SERTAD3, BOP1, LAMC2, ESRP1, CLDN7, CD2AP, GSKIP, CENPV, SCML1, PDZK1IP1, SLC35B3, GIPC1, BRCC3, SPINK4, DNAJC22, ME1, PLCE1, KLHL25, EEPD1, NFE2L1, SLC5A1, MPZL2, CXCL8, TOM1L1, ITPKA, NT5DC3, SFN, SREBF1, TACC2, SLC39A4, RNF128, DYNC1LI2, PITX2, PEMT, THOP1, HACL2, H2AC6, PROS1, IDH1, PYCR1, ZFAND2A, LGALS3BP, ANXA4, SLC6A14, EXOSC4, NOX1, HES2, LAD1, PTPRH, RHOC, EFL1, GNG12, BCL2L12, MAGI3, AFAP1, SPINT1, POLD2, MAP3K13, ERLIN1, WDR25, CBR1, PLD1, SPRY2, TOMM34, GPR160, PRR15L, CDH1, TMEM44, ID1, IFT43, ALDH18A1, MSRB1, MTMR11, MARCHF3, CCNB1IP1, BOLA1, GALNT7, CKB, SERPINH1, TUBA1C, SOCS6, B3GNT5, FBP1, FUCA1, SDC4, ACTN4, GSN, LDLR, SLC35C1, SIAH1, PCGF1, IL13RA1, GPR39, SNAI1, SLC25A10, PTPRK, KLF4, TM7SF2, MIER3, ESRP2, LGMN, CKMT1B, MAL2, TPBG, KDM1A, TST, DEPTOR, TMEM98, ITGB5, PFKFB2, SERINC2, CREB3L4, KITLG, RIN1, S100A14, TRIB3, PRSS8, FGFR4, TMEM125, CD151, MRTO4, SLC7A1, PHOSPHO2, ZNF703, MRPS18A, ACADS, GALE, PARM1, PALLD, MIPEP, DBNDD2, TJP2, RETSAT, SULF2, ADM, UTP14A, TM4SF4, RPP25, GEMIN8, FKBP4, REEP6, TENT5A, PDLIM1, TLE2, CAMK2N1, PNKD, ID3, FNTB, RAPGEF5, DSP, TSPAN1, MT1G, SERPINE2, UAP1, MAP4K3, MYO1C, NDUFAF4, RNASE4, NIBAN2, LRP5, ARFGAP1, PPP1R16A, GALNT3, SATB2, CYP2S1, CLRN3, ADAM9, MRPS2, PLOD3, AIFM2, BAG1, ARMCX5, ETHE1, SRC, NR1I2, ALDH2, MTX2, ETS2, PERP, TMEM9, ARHGEF5, SHANK2, SLC39A7, PGAP4, ENC1, RPP25L, TMPRSS4, SMIM24, RNF186, PEX10, KIF16B, CYP2C18, SMIM31, BLNK, SFXN4, TMEM53, SORD, ITPKC, YIPF2, ZNF57, ZNF664, GLRX2, BCL9, PAK4, PLEC, SLC9A1, NFIA, MMP11, SERPINB6, IMPDH2, SYBU, SH3D19, PXMP2, RHBDL2, EPHB3, SEPTIN8, JRKL, RTKN, BATF2, SETD9, ITGB4, MAP7, BCL2L14, TP53I3, CAPN8, TPPP3, CLDN3, PRR15, MGLL, MXD1, AIG1, TMEM45B, SLC37A4, F2RL1, GPRC5A, PLEKHG6, BAG3, CDS1, MYO7B, PCDH1, RAPH1, SPRED2, CANT1, RBFOX2, TRIP10, IRF6, FAM13A, ABHD17C, OPLAH, CYSTM1, LCN2, CAV2, ANG, ACOX1, CGN, CPTP, FZD5, CCDC120, GCN1, HNF4G, GALNT5, CD276, MAD2L1BP, HNF4A, LGR4, GSDMB, PLPP2, CBY1, TACSTD2, KDF1, SH2D3A, ECHS1, APPL2, WASL, ARHGAP21, ADIRF, CALML4, USH1C, PCDHGC3, JUP, CNNM4, AMACR, IL17RB, SMAGP, PLBD1, PPME1, HSD17B2, NEK3, ALKBH7, EPB41L1, FCGRT, NT5E, CYP2B6, LAMB3, TAGLN, SLC35D2, TM4SF1, TRIP6, LACTB2, GRN, EPHB2, AKR7A3, MT1X, TMEM176B, KIF9, PLEKHA6, HES1, ENTPD6, CRACR2B, SDCBP2, GNPNAT1, RAVER2, NPAS2, CTTN, ASL, SPRED1, KANK1, CXADR, MGST2, AFMID, MALL, HDAC11, COQ9, TMEM141, MSMO1, TRIM15, LRRC8A, PIK3C2B, ETFB, EPB41L5, CCDC14, LMNA, FAM135A, CCL20, COA3, MCF2L, MYO1D, CDH17, DGAT1, CASP6, DDIT3, CDX2, CAPN5, KCNQ1, FMN1, FAR2, HAAO, CCND1, GOT1, CYFIP1, BAMBI, CA2, CTNNAL1, NSDHL, FOS, ABCC3, SH3RF2, TWF1, ARSD, USP53, DERA, HEPH, DNTTIP1, GCAT, NBEAL1, FGD6, ARHGAP27, TBCE, TRIM31, SPRY4, DDR1, DNMBP, PPARG, CTBP2, MRPL15, FUNDC1, CRAT, ESRRA, MEP1A, SH3RF1, INPP5J, ANKRD22, PLEK2, NBL1, FUT3, SPR, SGMS2, IL22RA1, SUN1, DHCR24, MRPL12, GAS6, GPD2, SIRT6, HCCS, TMT1B, HDHD3, GPRC5C, SPINT2, THAP4, HOXA13, UGT8, DLG1, MRPL45, PUS7, EGR1, CXCL16, KDELR3, TLCD1, TTLL12, TRIM16, GOLPH3L, STAP2, GMDS, MAPK13, DDAH2, FAM234A, DEGS2, OCLN, EPB41L4B, PHLDA2, SORBS3, SLC29A1, HYAL2, PSMB5, SYTL4, KDM1B, TRMT61A, EHBP1, ST7, CHDH, TMEM106C, STARD10, RPF2, ACHE, CPSF1, HIBADH, ABO, DSC2, CISD1
Column: ADVS-12-2406624-s002.xlsx-Table_S2-Unnamed_9

Paper: PMC11831569 (part 2 of 10)
